Gene lists read by software from the paper's tables and supplementary files (Rummagene). Names were converted to human gene symbols, whatever the organism studied; row order is not kept.

Genes (16): ADAM12, ARL15, CDC20B, DAB2, DHX29, EBF1, FST, GALNTL5, GPX8, HSPB3, MTREX, NDUFS4, PLPP1, SGMS2, SLC38A9, SNX18
Column: 41598_2025_Article_819.nxml-Table_4-Candidate_genes

Genes (6): ADAM12, ARL15, DAB2, NDUFS4, PLPP1, SGMS2
Column: 41598_2025_819_MOESM6_ESM.docx-0-Gene_names

Genes (13): ADAM12, ARL15, CDC20B, DAB2, DHX29, FST, GPX8, HSPB3, MTREX, NDUFS4, PLPP1, SLC38A9, SNX18
Column: 41598_2025_819_MOESM9_ESM.xlsx-Mate_GWAS-Unnamed_7

Paper: PMC12119988
